Source: Rummagene, which extracts columns of genes from supplementary tables. Genes are given as human symbols even where the study used another organism, and not in the table's order.

Genes (699): ZNF232, ALDH5A1, ITGAL, PPP1R13B, PTPRJ, SERPINA12, SNRNP200, PSMC2, ZNF44, U2SURP, DDX46, LY6G6C, ECHS1, RHOG, DKC1, SCP2, ITGB2, RBM39, OAT, ARHGEF6, DMRTC2, SON, HSPA8, BPIFA1, MDH2, APOA4, PBRM1, RPS3, CDK5, MRPL1, NOC3L, XPO6, TACC2, PLEKHH3, L2HGDH, SH2D2A, OPN5, SMARCA5, AHCTF1, STRAP, BCKDHB, KPRP, PLAA, ZNF836, LONP1, PYCR2, MRPL48, MROH5, PIP, CAP1, MSH2, ECI2, ANK1, GCN1, SMC4, CAT, SYNE2, BAZ1A, PRDX6, TARDBP, PKD2L1, AFG3L2, OXSR1, HSPB1, TACO1, ATP5F1B, PLEKHG7, MRPL37, PC, DNAJC13, ACOX1, DSG1, MGMT, PDE12, TBCD, SLC2A1, JMJD1C, SI, AXDND1, RBM14, TUBGCP3, RASAL3, RFC4, ARHGAP32, WDR12, CDSN, MYO1F, SYVN1, PCNA, RPN1, GRIN1, CFAP91, RPL3, ACSF3, DDX20, OTOF, SYMPK, RPS16, TRIP12, MTMR12, SRRM1, TAL2, SACM1L, DCAF1, RAB14, TRMT10C, SHROOM4, KIF2C, ZCCHC17, PAFAH1B3, MTHFD1L, MYO1G, KIF13B, GATB, SLC1A5, LARS1, ZC3HAV1, S100A8, ACYP1, XRCC6, DCD, MCCC1, GCDH, PTCD3, OAS1, CRNKL1, DHX15, NAA50, SRSF11, FUS, PABPC4, ALDH6A1, POLDIP2, COPA, INPP5F, ASPM, EIF5B, DNAI7, FBXO4, RSPH10B2, HSPD1, VCL, NEK7, MRPL19, SUV39H2, H1-5, MRPL10, MRPL15, CORO1A, CSE1L, CLIC1, GMFG, FASN, PSPC1, LMNB1, EIF3E, VRK1, CCT7, STXBP6, TMX2, SERPINB5, MCM3, GNB2, RB1, TMPO, ACACA, LRPPRC, IKBKB, CASP14, YARS1, ABCF2, CKM, AP1S2, DYNC1H1, PTPRC, APC, RPL18A, COPB1, CLTC, TBC1D31, SSB, LUC7L, NR1I2, ARMC1, ATIC, NDUFA10, HECW2, SMARCAD1, C19orf53, EIF3M, GABBR1, SPRED2, RPL27A, MTHFD1, NRIP2, HAL, PTPN6, DSP, TRAF3, SRP54, CSPP1, MMUT, NOP56, MCM7, ARHGAP24, ATP2A2, RPS10, NAA25, LAP3, CCT3, OR7D2, SCN8A, YARS2, PGD, CNTRL, CEACAM18, SPTBN5, CDC42BPB, PLEC, RAB35, DDX6, TPCN2, DHCR24, JPT1, EIF2S1, STK39, PA2G4, KRT1, NOL4, CD47, ETFB, CSDE1, ZAP70, NOAZFP, CD247, RALY, CTSD, CAD, P4HB, NCOA3, SENP6, OSGEPL1, HNRNPA2B1, WDR1, FAR1, ELAVL1, GEMIN4, PGAM5, RPL30, FAM81B, PITRM1, DAXX, FDXR, ACSS1, DOCK10, IFNA6, RCC1, ACADM, RPL18, MYH9, FSIP2, MRPS11, RPL15, TRMT2A, RMP24, DHX9, GBA1, NUP205, RFC5, HACD3, PSMA4, CHM, FRMD4A, PTBP1, PROX1, FLNA, ALDH18A1, TMEM64, GOT2, CSTL1, ZC3HAV1L, UBE2L3, CFAP210, EEF2, SMARCA2, LIG1, RALBP1, RRP12, ACADVL, IARS2, RPS9, CASP8, FBXO5, SH3GL3, PRPF38A, EIF3F, NDC1, LARS2, RPS7, SMS, CNTD1, MAD2L2, DUT, DSC1, NCAPG, MOV10L1, RPS26, GSDMA, DPP10, SUCLA2, RPL10A, ANKRD12, AHI1, AHNAK, HEATR1, FBL, CFAP99, APRT, BTG4, ALDH4A1, CFL1, CCT4, CUL9, ESD, FASTKD4, ATP5F1C, POLD1, NKTR, SPTBN2, DDX21, CD40LG, APOA5, COX7A2, LDHA, FKBP8, HLCS, BRSK2, SERPINB10, TIMM50, INTS8, PDHB, SCD, RPLP0, TGM3, TYW5, PTPRB, MBL2, MYH16, FAM120A, C1QBP, NDUFS1, CNP, FERMT3, TEKT1, CLPX, CPT2, MVD, NUP93, C1orf35, ODF2L, ECM1, FBXO47, PRKDC, TPR, KATNB1, GM2A, ESYT1, RPL5, PAX7, SURF4, BPIFB1, MTHFD2, SRSF1, HADH, AMPD3, MRPL38, RPL35A, RPL27, PREX1, GGCT, CCDC178, ACAD9, GNL3, LRRC4C, KPLCE, TCP1, PRKCA, NONO, PLCXD3, DECR1, DNAH9, UNC80, NSUN2, MPDZ, OXCT1, SEC63, NXPE2, DENND3, FAM186A, GRHPR, RESF1, PRDX3, SPTBN1, H4C1, ACAT1, EEF1G, ABCF1, RACK1, UCMA, RPS6, CCDC88A, LAMB4, SIK2, SESTD1, A2ML1, FARS2, UQCRC1, H1-4, PRPF8, FARSB, EIF2B5, MRPS9, ALDH9A1, AP3M2, DNAH7, ACTR2, GMCL2, SPMIP7, PFKP, MAPK14, VWA8, DHX30, SERPINB12, PCCA, CBX5, HADHA, ETFA, IDH2, SPTAN1, GMPS, SEC16A, ZNF385B, LAMTOR1, ROCK2, SUCLG2, NAT10, BLTP3B, NUDT8, WDR11, DGKA, PMF1, OR10A3, PKM, COMT, U2AF2, POF1B, CUX2, RRP1, RPS20, MUCL1, XRCC5, FAM91A1, COL21A1, DNMT1, HNRNPU, DEF6, GUF1, SMU1, NNT, SMC6, PDS5A, CGNL1, F8, SNRPD3, ARPC4, GPC6, PSMC5, CCDC63, USO1, OTUD3, GFM1, CYB5R3, MAU2, ACTB, ANXA1, GFPT1, GRSF1, PPARD, C16orf78, DGKH, ATP5PO, DOCK2, PMPCB, RPS14, NTPCR, HNRNPK, HP1BP3, NES, EIF3D, PSMG4, MRPS23, ADCY7, RAB10, RPS23, CDK6, DARS2, TIMM44, MTIF2, DDX23, PKDREJ, HDHD5, RAN, GLRX3, SNRPD2, NUF2, CENPU, NUCLEOLIN, SNRNP40, RPS12, AUP1, FANCM, HNRNPA3, HACD2, NOSIP, CCT5, MSN, FABP5, TGM1, SUCLG1, ARHGEF2, NAP1L1, AHCY, VASH1, AGPAT1, FANCD2, EIF2S2, CHERP, ALPK2, ESYT2, IFI16, IPPK, ATP2A3, CCAR2, ACSF2, CCT8, ANKRD18A, HNRNPD, TFDP1, PCCB, EIF4A1, OR2T5, MDN1, RPS11, SMC2, ARFGEF1, MRPL39, ONECUT3, VCP, CDC42BPG, RPL28, HNRNPF, CTPS1, RPA1, PDHA1, LMNA, MYOCD, DDRGK1, MSL1, ALOX12B, ETHE1, UNC5D, TUFM, TNIK, ARPC2, EIF3B, KRTAP13-2, DUSP3, CPLX4, NARS2, IFIT3, IVD, CLPP, HSP90B1, HNRNPA0, HS6ST1, GDPD2, RPL11, TARS1, PRKRIP1, RPL34, MYNN, EIF4G1, PML, SFPQ, KYNU, MCM6, PRDX2, PRKRA, MYO7B, CALR, HNRNPM, SLC25A27, YWHAG, MAT2A, EARS2, TLN1, SUPT6H, CCT6A, UBA1, FXR1, PABPC1, PRPF6, VPS13C, MCAT, ODF2, RNF213, DLG1, BUB3, SQOR, ANKRD23, RPS2, PRORP, VAT1, GAPDH, CACNA1D, AGBL2, CCDC47, DOT1L, OLFML2A, ZBED1, PTPN1, CHST8, EIF4G2, TMCO1, GGCX, MAP6, HSDL2, ATP5F1A, PARP1, AARS2, PGK1, RPL37, SMCHD1, LSM14A, CHD7, PHGDH, PAK2, HSPA9, ACO2, MATR3, AZGP1, DLG5, OR4K3, MCM4, CS, RAB7A, MCM2, SNX33, TBL3, HADHB, SLC25A3, SHMT2, S100A14, MYOT, FASTKD2, ZNF841, MLLT3, ZZZ3, IDH3A, MRPS5, MCM5, CDC42, IFT122, RPL23, HNRNPL, GUCY2F, IDH3B, GART, DNASE2B, HSPA5, RPL4, SURF6, CCT2, CTSV, RFC3, ABCD3, DAP3, SARS2, WNT4, CBX3, RPL6, EIF4A2, ACLY, KCND1, NARS1, KPNA2, HSD17B10, VDAC2, TFB2M
Column: ja6c08969_si_002.xlsx-CAR_WT_Dz_Ctrl_37_Fig_3A-Gene_names

Genes (1835): UHRF1, TAP1, TRMT1, NARS1, BCL2L13, CDC45, SF3B1, AIP, CDKAL1, VPS35, BRCA2, CXXC1, ARL1, HSPA14, SLC25A4, EPHX2, CDC73, RFC2, NOL8, VRK1, DEK, CENPC, NSD1, SF3B3, ARPC4, GTF3C1, INTS14, SLC38A1, FADS1, MGMT, NGDN, PRPF38A, HSP90AA1, TBL2, HMOX2, CHD2, MRPS27, DHCR24, INTS1, DYNC1H1, ADH5, KIN, POLR2A, DIAPH2, PPA1, STK3, RTF2, LRRC59, DDX46, PTPN1, UTP6, HNRNPR, UQCR10, MED1, PTCD3, KARS1, VPS52, HDAC1, AKAP9, NOL9, IPO7, HAUS5, TRPV2, EIF2S2, SF3A3, GSK3B, PSMF1, DHX30, CHAF1A, POLR2H, ATP5F1B, WDR1, WRN, PKM, TOE1, IKBKB, CNOT1, SHISA2, RPL6, DBN1, HSD17B4, RPS7, NUCB2, TMCO1, AFG3L2, EDC3, TTI1, KRI1, FLII, ZC3H14, CYFIP2, SMARCC1, RRP9, CSTF2, TNRC6C, ZNF512B, PSMD3, WDR33, HAX1, SLC1A5, TRIM27, DERL1, PDIA4, FRYL, ERG28, CNST, ENO1, FCHO1, USP48, RTN4RL2, ATP5F1A, RBM10, FAM171A2, TLN1, MYH10, RPS3, SLC25A6, SQOR, ARHGAP28, PC, AIFM3, ACAA1, GART, AFG2B, TRIP12, GOLGA2, HNRNPAB, TRIP13, SLC4A7, PFAS, RASAL3, CDAN1, ELMO1, TTF1, CSDE1, TMEM43, HK2, UFC1, UQCRC1, TEX264, SMG7, DMAP1, IK, TPR, PEX11B, MLH1, TXNDC12, GYS1, RSPRY1, MOV10, STK11IP, PSMD2, TCP10L, ARPC1B, KDM1A, EIF5B, KATNA1, MATR3, ZMYM2, ACSF3, NDUFV1, TAF6, TAL1, GFPT1, P4HB, SRPK2, CCNT1, POLD1, CDK1, ANAPC7, LRRC47, AARS1, MAPK14, PGD, PRPF40A, THOC7, LDHB, WARS1, AGPS, GUCY2F, ARL6IP6, CDK5, SLC16A1, PHF14, ATL3, NONO, ZDHHC17, ACO2, TPP2, ATXN10, CYFIP1, SYNE2, CDC37, PIP5K1A, ATIC, GET3, XRCC5, PAK1IP1, PRXL2A, ME2, SORL1, ANKFY1, PARVG, ZW10, PRKCQ, DDX21, DRAP1, HNRNPU, LMO7, UBTF, THOC5, ZC3HC1, TIMM44, USP4, PRMT1, CRKL, FAM167A, DUSP3, LCP1, RTN4, TMEM115, DDX51, EPHX1, RPL8, PHF20L1, TARS1, CPT2, SPICE1, DDX23, USP7, RACGAP1, SLC12A7, TM9SF3, SRSF10, RIC8A, CCT2, NUF2, ZNF687, RPS3A, KDSR, TOPBP1, VDAC1, GHDC, RACK1, DDX24, GNAI3, RNF169, SCAF11, RPS14, TIMM50, TOP2A, TSC2, PRMT5, STT3A, EFTUD2, MZB1, MSL1, TRAPPC9, MCTS1, THOC6, CHD1L, PLEKHH2, GOLGB1, IVD, ITGAL, SYNE1, ELF2, GRB2, BEST1, RPLP0, GLG1, RIOX1, ZFYVE1, RPL34, CCT4, NUCLEOLIN, CEBPZ, SNRPD1, RASA2, MRTO4, RPS16, EIF5, SMC2, PAN2, EIF4A3, EIF3G, STRAP, MCM7, MKI67, NUP205, FDPS, CPT1A, CORO7, ZBED4, ZC3H18, MT-ND2, ZMYND11, PML, EMD, ACD, PARP1, HSD17B11, PTCD1, KIF20B, CREBBP, PLEKHA2, INCENP, MTREX, LACTB, AQR, TUFM, EEF1G, MMUT, DHX40, CPSF2, ATP1A1, VCAN, OR4D5, INTS12, PKN1, SEC16A, NAA40, THUMPD3, NSF, BCLAF1, TASOR2, ILF2, HSD17B12, IDH2, PDS5A, VKORC1L1, OGT, NUP50, NOC2L, ARFGAP1, NOC4L, TRIM28, NUP153, DSG2, STIP1, NSUN2, PCCA, RBM26, NUDC, PFKP, HUWE1, HNRNPL, PARP16, HAUS8, SPESP1, CLASP1, MLLT3, CSTF2T, RPL10A, TASOR, CENPB, CDK2, CBL, HNRNPH1, RSF1, CARMIL2, PI4K2A, BAZ1B, NCOR2, SRSF3, NUP155, PSMA4, OSBP, MYH9, PRKAA1, ACOX3, SLK, SNX27, MED23, SMC3, ACIN1, MYL6, ABHD12, CPSF1, RECQL, MAP2K1, PRMT3, RBM28, PABPN1, PPP2R5D, PELP1, YARS2, WDR36, RUVBL2, ECI2, TMEM160, TDRKH, USP36, GMFG, SLC25A19, NAT10, COPG2, HEATR3, MCCC1, FERMT3, IDH3B, FAT1, NEURL4, RPRD2, PCNA, BTAF1, MAP2K2, AAK1, SCAF1, HYOU1, ETF1, ZDHHC6, LPXN, PEX3, MAP4, PRPF4, PIK3C2A, S100A7, EARS2, ATAD2, LRCH3, HAT1, SEH1L, MYO3B, TBC1D15, NCBP3, MRPL10, ACSF2, DCAF13, CMAS, LSG1, XPO1, NUP98, ACSL6, CPSF7, BRD4, DDX52, CLASP2, TP53I11, DNAJC7, GNL3L, VPS26C, PRRC2B, MGST3, NBAS, HBS1L, CSNK2A2, HASPIN, HSPA4, UTP14A, GTPBP1, RNMT, FKBP15, DCD, PSD4, PDCD6IP, MCM6, SNX6, ALDH9A1, SIT1, ANAPC1, ZMYND8, HSPA5, LEMD3, CENPU, LRWD1, EXOSC9, PCM1, STT3B, UFL1, U2AF2, DSP, RAB18, ZNF292, RPL18, NUP160, UBAP2L, SLC48A1, CD2, PSMD1, RAD21, TRIM4, HNRNPA2B1, ELAVL1, CYB5R3, GTPBP4, FAR1, TMEM209, PHIP, STAG2, CUL1, DCP1B, PRKAG1, ITGA6, RPL5, MICAL1, PDCD7, SIX6, ATP1B3, TMEM109, CTCF, POC5, LUC7L2, HADHA, HNRNPH3, ZBTB35, TBC1D10B, STX18, TFRC, PSIP1, YWHAG, XPNPEP1, INTS3, RBM8A, HSPA9, HLA-A, DNAJC13, MRPS31, CISD1, PGK1, GLRX3, MRPL20, SNRNP40, JMY, THRAP3, RPS6, NCBP1, GTPBP3, ACACA, INSR, UIMC1, TOP2B, CWC22, ZC3H3, FASN, TUBA1C, LCK, TBC1D9B, SLC2A1, ARHGDIA, SMC5, UTS2, CLDND1, CCDC89, PREB, ASCC3, SLC25A5, TRAF5, CBLB, ATP6V0A2, NRDE2, ITGB2, ATP13A3, DDB1, PKD1L3, FAM120A, SPN, UBXN4, PNO1, CDC42BPG, PTPRCAP, NPM1, YWHAQ, TKFC, COPB1, CDIPT, TXNDC5, TCOF1, TBL3, HCCS, PLCH1, NEB, RAB7A, ARRB2, KHSRP, GTF2I, FUBP1, ZRANB2, MTCH2, THOC2, TNFAIP8, SRCAP, H3-7, GSTM3, PRKDC, DOCK2, PMPCB, CSE1L, DDX17, CLCC1, RPL24, MYO1G, MTA1, SCFD1, HSP90AB1, RBBP5, SF3A2, UBASH3B, PCK2, CELF1, HSPA8, MBD2, NUP93, RFC4, TECR, HDHD5, MTX1, ZNF646, RBBP6, RPGRIP1L, SLC1A4, CDCA5, LTA4H, SLC7A1, PPP2R1A, PYHIN1, USO1, SPCS2, C1QBP, RSL1D1, ICE2, EEFSEC, PSMC2, FHIP2A, OFD1, TELO2, UBAC2, SPTBN1, ZZEF1, SCAF4, TRAPPC3, BCOR, LSS, MYO1B, CCT5, RPL15, KANSL3, NUBP2, ZC3HAV1, TOP1, CNOT10, DAG1, NMD3, SFPQ, RBBP4, CGNL1, ARID4A, CDC123, DGKE, CLN6, ZDHHC18, RAB35, CNOT2, DAD1, REEP4, CEP135, MPDU1, MTFP1, RAB21, APEX1, CDC42, VAPB, ARCN1, PES1, TAF10, DPF2, LMNB2, POLR2E, PCNT, IGSF3, BAZ2A, CNOT7, USP10, EMG1, MMS19, DDX20, ST3GAL5, MED4, IKZF1, GNB1, MAPRE2, WDR76, MTDH, ACOX1, SCP2, RB1, SAFB, POLR2B, ZBTB40, IGF2BP1, ZFR, DOCK7, ALG5, ASXL2, TOR1AIP1, AKR1A1, VPS36, ALCAM, NOP14, CCT7, DRG1, RPA3, RFTN1, FOCAD, WDHD1, CBX3, ATP5PO, VARS1, POLR2C, EIF2S1, ARPC2, VAT1, SCML2, RPL10, FXR2, SMCHD1, ARHGEF1, HEATR6, VWA8, HADHB, ARHGAP45, ACLY, XRN2, MYOCD, TCF20, VPS39, GTSE1, SCEL, ZBTB7A, SLC16A3, AAAS, NIPBL, DDX39A, ZNF384, VDAC3, ATXN2, PSMC6, SMARCA4, EPB41, SRM, PSPC1, HSPB9, PPA2, NSL1, SRP68, FUBP3, ATAD2B, MFN1, ICAM2, LARP1, BAZ1A, DPH5, CCDC175, POLR1A, AFG2A, SRSF5, IPO9, ARL6IP5, DUT, SDHA, LRRC8A, NAA15, RPL22, PDHA1, DNAJC16, TNPO1, USP11, SSB, SCD, ATP5F1C, TMCC3, PECAM1, ATRX, CCDC152, TYMS, ABHD16A, PAPSS1, CABIN1, ACOT7, RFC5, NGEF, PARN, NELFA, RPS9, ERBIN, CKAP5, PSMD13, SGO2, AKAP11, PDCD11, ARHGAP30, USP3, YKT6, RPS2, QSOX2, REXO4, UTP18, CLNS1A, CPSF6, PDE3B, RICTOR, PWP2, CTBP1, CHAMP1, DAXX, TRIM21, TMEM131, HTT, CDCA8, ATP2B2, ARMCX1, DOCK10, VPS29, PI16, RRP1B, GNL3, ABCB7, KAT8, PPP4R3A, DRC2, DDX54, CD247, COIL, TACC1, NEO1, KPNA4, GNAS, IMMT, TSR1, INTS5, EPS15, CDKN2AIP, TAF15, TAOK3, USP24, NCEH1, PDIA6, GIGYF2, SKP2, MYO1C, PSMD6, UMPS, FARSB, NUP214, POLA1, FLNB, CASP8AP2, PSMD12, ATP5PD, GRPEL1, KLHL6, ABCC1, HNRNPK, ABCD3, IMPDH1, PRPF3, TMEM38B, PA2G4, MTHFD1L, SNX14, RTCB, ASNS, SLC29A1, AHCY, NOM1, ZNF174, DGCR8, RPL35A, LNPEP, TNFRSF8, TMEM167A, CISD2, EMC1, NISCH, NUP43, RPA1, EIF3D, TSG101, CPNE3, YWHAE, PNPLA6, AHCTF1, SUPT6H, ATP2A2, GAPDH, LUZP1, BOD1L1, RHBDD2, RESF1, TMEM245, CDC16, RUNX1, CCT3, SF3A1, TARDBP, BAHD1, NOAZFP, NDC1, YWHAZ, UBE4A, HACD2, RPS13, ESCO2, SLC7A5, VKORC1, JAG2, ICAM3, SKP1, CS, ZFP36L1, CKAP2L, NUP107, MED24, CLIP2, RRP12, OSBPL8, ACSL3, LIG1, SNRPA, ILF3, RLF, TRMT1L, MTF2, DCAF7, NCOR1, VPS18, CPSF3, SMU1, TUBA4A, ANXA6, RAP1GDS1, TARBP1, ZC3H13, COG3, PTPRO, MYO18A, NCAPG2, TAF9B, BZW2, SMPD2, NFXL1, PNMA2, UGGT1, ARAP1, FEN1, DDX27, RPL27A, SURF4, XPO7, PDE12, CEP152, ZNF592, SETD2, FLNA, ADNP, PLCG1, ARID1A, EZH2, PPAN, SEC24B, AHSA1, AUP1, SRP54, IARS1, NIFK, RANBP2, EWSR1, RBM14, CD5, TTLL12, DCAKD, LPCAT1, SMC4, NCAPD3, DLAT, CLIC1, ZNF574, KNTC1, DDX31, HTATSF1, CYBC1, CNNM3, HM13, UBA2, GTF3C3, PMPCA, COPE, U2SURP, HNRNPUL1, PBK, ACTR3, ITK, STRN, HLA-C, MAP3K19, RALY, WDR12, DLG1, PTPN6, RHOT1, IMP3, PTBP1, CENPF, ACSL1, INTS4, FUS, THEMIS, CEP72, ACADM, PPP2R1B, CLTC, STAT3, IGSF8, MEN1, ELP4, CNP, SBDS, NSD3, FNBP1, TIPRL, CD38, ANXA11, TRAPPC8, AKAP8L, LARP7, COTL1, EIF3A, MCM4, ITGA5, GEMIN5, HNRNPA3, KIF2A, BRD1, PHF3, ASF1B, MTHFD2, AKAP17A, FANCI, SIPA1, SEC63, PSAP, ANO2, PPIG, ATXN2L, FXR1, JADE3, UTP3, SYMPK, EIF2A, CUL3, FAM162A, HNRNPLL, FARSA, RCC1, LDAH, CEP192, NOVA1, SART3, CSTF3, NSD2, NTPCR, EIF3H, ARHGAP39, OGFR, TSNAX, VPS26B, SRRT, SSR4, LBR, TKT, VRK3, RFC3, MIPEP, SPEN, RING1, MCM3AP, RPN1, KDM5B, HECTD4, ARHGEF6, RPL13, PUM1, NSMCE1, SUCLA2, MCU, DCK, FMNL1, ZAP70, ARHGDIB, BCKDHB, UNC13D, DDX18, RPS12, AHDC1, CTPS1, NAP1L1, CCAR2, EIF3I, SETD3, NASP, MIS18BP1, FANCD2, TMEM259, SLC35B2, IGF2BP3, CHD4, API5, RPS20, DIDO1, SLC19A1, KLHDC4, UTP20, N4BP1, INTS10, CCT8, PARP14, RPL30, NOP58, C1orf35, WDR46, SINHCAF, NOL11, STK24, PLAA, BLM, NUP85, CBX4, RBM15, PALB2, PAK2, CROT, ZNF451, MIS18A, BRIX1, EXOC5, YLPM1, DNTTIP2, SLC25A40, SUN1, ACO1, HAUS4, ATP1A3, IMPDH2, UBE2S, AIFM1, SPTBN2, EIF4G2, BSG, PDS5B, RUVBL1, NCAPH, MAP7D1, PHF2, XAB2, SYNCRIP, RBM17, SORD, PRP4K, IARS2, STRN3, GNA15, TMEM126A, ARID2, SRPK1, VAPA, ATP6V1A, POR, CHEK1, PI4KA, SLTM, KIF22, MOGS, PNKP, DNAAF5, PSMC3, STIM1, ZMYM4, SCLT1, UBA6, LIG4, SAAL1, RRM1, ACADVL, CRAMP1, DSTN, GTF3C4, HELLS, DNAJC11, VPS13A, MDH2, ISOC1, EIF3F, HACD3, FKBP8, CANX, CCDC159, NOP9, EIF2B2, UBASH3A, PIAS1, GFM1, ACSS1, MYO7B, RPP14, RABGAP1, EED, GSDMD, HNRNPF, PTK7, FDFT1, ARFGAP3, KAT6A, EXOSC3, KDM5A, ATAD5, AP2A2, KIFC1, EDC4, MCM5, AKAP8, EIF3E, EIF3B, PLXNA1, RBM25, TUBAL3, TTK, NUP188, TTI2, DDX5, SRP14, RMI1, ETV6, PTDSS1, WDR3, PLEC, MTCH1, PPM1G, RREB1, HSPA4L, ATP5PB, ZMYM3, GALNT2, RPL7L1, NSDHL, G6PD, VPS13C, SLC27A4, LEF1, BEND3, DARS1, PAICS, POLR1C, DHX15, GLIPR2, UHRF2, PUF60, SHMT1, EXOC2, MRPS5, WDR18, RBMXL1, ELOA, DNMT1, ARMC10, ESYT1, CLPTM1L, CORO1A, DLD, HSP90B1, ING5, LYAR, TPX2, KNOP1, PRPF19, HLTF, MGA, ENTHD1, BRSK2, CARM1, RHOT2, ABCF1, GNB4, COPS4, RTRAF, RNH1, ACSL4, ROCK2, SLC25A24, SND1, DNM1L, SLC25A11, CHD3, FTSJ3, DENND4B, UNC45A, POLR1B, MTHFD1, HNRNPM, MBD4, DHRS7, IDE, MACO1, FBXO28, NUP210, CDK11B, RPL38, SLC3A2, SH2D1A, ATP13A1, CLK3, SRRM2, PLP2, ASAP2, PARP9, HLA-B, RNPEP, HSDL1, SLC75A1, NUMA1, WDR6, TAPT1, SMARCE1, MACROH2A1, AFTPH, OPA1, ZNF581, USP14, STAT1, MYC, RAB8B, SNRNP200, TTF2, NKRF, TP53RK, TMEM50A, METTL8, RBM5, LIME1, ZNF638, HSDL2, ASH2L, IQSEC1, DDX42, ARHGEF2, CLINT1, RPL4, MMP15, ELOVL5, ATP2B4, MDC1, CHD1, PKMYT1, SUGP2, ALDH3A2, LARS1, CBX8, LMNB1, BOP1, TMPO, GLMN, SMC1A, CDC40, PTK2B, SEC61B, LAS1L, PTPRC, CD1D, DDX1, ACTR2, IPO4, RBBP7, KMT2A, HP1BP3, PTPN11, CCNB1, EIF3M, EXOC8, ACAT1, PPWD1, HS6ST3, DTWD2, SCD5, OSBPL9, DST, MYEF2, NUP42, TNPO2, MAT2A, RPN2, STRBP, ATP6V1C1, MEPCE, KIF14, RANGAP1, APRT, RPS4X, NSUN5, ARHGAP4, TRIM25, MATK, VAV1, BZW1, AHI1, VIRMA, AURKA, VAC14, FADS2, EXOSC10, ACAP1, PFKL, ADD3, CAMK4, NCKAP1L, DHX37, HADH, CUL4B, IQGAP1, COP1, RAN, UPF1, FAF2, ADAR, TRMT10C, HIRA, RCC2, PRDX3, PYGB, WRNIP1, VCP, MTOR, ZKSCAN1, RMP24, GRAMD1A, MLLT1, SOAT1, CDCA2, TMX2, DHX9, RPL28, PIEZO1, GIMAP7, UQCRC2, NRDC, USP19, EPRS1, ADA, ZSWIM9, ZCCHC9, PTPRK, TBCD, ICE1, ITPR2, CAD, HSPD1, CHERP, ALDH18A1, CENPM, IPO5, KDM3B, PRKCA, THOC1, NPLOC4, SCAP, CPSF4, RPL21, DNMT3A, RNF213, TMEM101, YARS1, ZC3H11A, ITGA4, HSPH1, TCERG1, ACTG1, XRN1, ITGB5, SLC26A2, QRICH1, MTFR1L, INF2, TOMM40, RUFY1, PSMC1, NEK9, DDX6, POLDIP2, HEATR1, PDLIM7, SNX9, RNF126, CEP131, UPF2, ALDH5A1, ABCE1, RNASEH2B, UBE2V2, LMAN2, IRAG2, TP53BP1, NDUFA6, PRRC2A, FXYD2, EP400, PGRMC2, PLK1, SON, IFI16, NVL, ABCB8, IDH3A, NAA50, LDHA, MCM3, PLEKHF1, RPL14, SMARCD2, PPIB, SPTAN1, SRSF1, CFAP100, CDS2, DDX47, MACF1, PTPRA, BPTF, ERAP1, PNN, EEF2, TRRAP, MCM2, RPS4Y1, RAC2, KDM2B, URB1, KTN1, GEMIN4, IQGAP2, TRAF2, CNOT9, TNRC18, PPID, MIA3, NUP133, MAVS, XPO5, NOP56, TICRR, SACM1L, SERBP1, HDLBP, DRG2, POLK, POLD3, MRPS9, NUP88, SAMM50, SYPL1, GTF3C2, NCAPG, MVD, ZNF318, NCAPD2, TUBGCP2, PTPRF, SHMT2, RBMX, KPNA2, RARS1, CAT, ALG8, EPHA8, TMUB1, PHF6, SEC31A, CDK5RAP2, PHGDH, ANKLE2, XRCC6, TERF2, PRAF2, LAP3, LARP4B, MTA2, TNPO3, CIP2A, NDUFV2, MYCBP2, REEP5, ABCF2, SURF6, UBR4, CEP43, ATP2A3, WWP1, LRPPRC, ERP44, KIF20A, RBM39, MVK, LANCL1, COL6A5, PRDX6, PPP6C, HK1, MYD88, KMT2B, HNRNPD, ASMTL, SMC6, AMFR, ESF1, OR2G2, NOC3L, KDM6A, INPP4A, INPP5K, KDM2A, HECTD1, RBM44, TMEM135, DIS3, STK38L, RANBP1, MCM10, PWWP2A, SUZ12, SEC24C, RPL11, PAFAH1B3, TMX1, STK39, ZNF512, CHTF18, L3MBTL2, LARP4, BCL11B, KCNQ5, GNPAT, CDK5RAP3, GRIN1, SENP3, OPTN, FASTKD4, RPL23, EHBP1, NOL6, PARP2, TCP1, USP5, SKI, TRIM26, DNTT, CCT6A, RRBP1, MDN1, RBM27, SBF1, DCTN1, DIAPH1, MAP4K1, CDC5L, PRPF6, ITGB1, NLN, ATP2C1, USE1, RHBDF1, GMPS, AKAP1, SPTLC2, H4C1, NXF1, CHCHD3, PSMD8, PYCR2, ARPC1A, RPL9, HPF1, CIAO1, KRT1, VAV3, PRPF8, HACL2, LRP4, HNRNPUL2, DEF6, RAD54L2, DZIP1, UNC13A, ITGB6, ITCH, HSD17B10, EIF4G1, CDK6, GAPVD1, ECPAS, PFDN5, VPS51, MBOAT7, ESYT2, BCL11A, OXSR1, CDC23, MED14, COMT, HELZ, VDAC2, PUS1, SMARCA5, GIT1, H1-5, KIF11, COPB2, GCN1, SELL, HNRNPDL, SRPRB, SMPD4, AGK, TRMT2A, RPS11, CRNKL1, LONP1, VPS35L, RPL18A, DPYSL2, LIG3, VIM, BMS1, SNRNP70, SUV39H2, NGLY1, WDR11, RPS6KA4, UBA1, GALK1, FKBP5, CGGBP1, DEPDC1B, PSMC5, ATG4B, FBL, PDIA3, LPCAT4, KIF2C, RIF1, RNF168, RBM15B, ERCC6L, SCFD2, PLRG1, IGF2R, MBD1, RIOX2, USP28, PABPC4, CSK, RPS23, GRAMD4, NUP62, RPP30, ST8SIA4, MT-CO2, VPS16, DDX10, PPP4R3B, DDX41, GATAD2B, PHF20, SHCBP1, DGKA, COPG1, VLDLR, DPAGT1, ETFB, GNB2, RFC1, AGPAT1, CTDSPL2, SF3B2, INTS7, ASCC1, FRG1, AIMP2, SUPT16H, PBRM1, COPA, CD47, METAP1, HNRNPA0, TSGA10, FIBP, ESD, SLC25A3, MYBBP1A, ZNFX1, KMT2D, SLC35F2, EIF4G3, PPP1R10, SF3B6, SEC22B, LETM1, PGAM5, GRWD1, PTRH2, THOC3, RASGRP2, RAI1, PIGU, MRPS7, NNT, TARS2, NCKIPSD, SART1, ALKBH5, POP1, CAND1, HCFC1, RBM19, SRPRA, GSK3A, PIK3R4, ZDHHC20, RPS5, CHIC1, ZFP36L2, MYPOP, POGZ, ZCCHC8, ARID1B, POLR3B, C2CD5, AP2M1, DHX36
Column: ja6c08969_si_002.xlsx-CAR_WT_Azide_Ctrl_37C_Fig_3A-Gene_names; ja6c08969_si_002.xlsx-CAR_WT_Azide_4C_37C_Fig_3B-Gene_names

Genes (21): RER1, CCM2, TMED9, STX11, SFN, SPRR4, KRT27, SCGB1D2, NUCB1, STXBP2, JCHAIN, LTF, EPPK1, CRKL, DMBT1, ASPRV1, YIPF5, KRT71, TRIM21, MGST2, ZAP70
Column: ja6c08969_si_007.xlsx-Donor-specific_analysis_Fig_5C-Donor_X_specific_27

Genes (5): ADAM8, SCAMP3, SEMA4D, ERBIN, EZR
Column: ja6c08969_si_007.xlsx-Donor-specific_analysis_Fig_5C-Unnamed_2

Genes (17): RNF31, TRAF2, SCRIB, UBASH3A, RNF149, TNIK, RBCK1, TNFAIP3, IGF2R, TAOK3, TNIP1, TYK2, MAP4K4, UBA52, TRAF1, AP2M1, TNFSF10
Column: ja6c08969_si_007.xlsx-Donor-specific_analysis_Fig_5C-Overlapped_90

Genes (70): CD6, ABCC1, CD4, IFITM1, HLA-E, SLC39A14, IL2RB, SLC20A1, IL3RA, RFTN1, SIRPG, LAG3, ITGA3, IL2RA, CD48, ICAM1, SPN, IGSF8, TIGIT, ICAM3, PTPRJ, HLA-DQA1, CD2, ADGRE5, MCAM, ITGA4, SCARB1, FCHO1, SLC6A6, GJB2, ITGAX, BSG, MYADM, IL27RA, ADAM19, FLOT1, PTPRA, JAML, IL10RB, IL12RB1, SLC3A2, LNPEP, HLA-B, CD99, CD109, SLC16A1, SLC5A6, SLC16A3, ECE1, LY75, TNFRSF8, CD7, PRNP, CD44, HLA-A, ENG, SLC7A5, SLC4A7, TRPV2, TFRC, LDLR, CD70, TNFRSF4, PTGFRN, SLC4A2, SLC39A10, PTPRK, SLC38A5, CD5, HLA-DRA
Column: ja6c08969_si_007.xlsx-Donor-specific_analysis_Fig_5C-Unnamed_4

Genes (34): C16orf54, AP2A1, MARK1, KRAS, IGSF3, LGALS1, ARF6, PI4KA, RALBP1, SNTB2, ALG10, RRAS, GGA3, PSTPIP1, SLC25A33, SMURF1, TAOK2, TAOK1, REPS1, TRAF5, HYCC1, DHX33, CSNK1G1, WWP2, LGALS9, TRAF3, LAPTM5, FYN, JAK1, MARK2, TBC1D10B, GNB1L, TTC7A, SUN1
Column: ja6c08969_si_007.xlsx-Donor-specific_analysis_Fig_5C-Donor_Y_specific_98

Genes (63): CEMIP2, FLVCR1, SIT1, ZDHHC18, SLC39A6, ICOS, PLXNA1, CD27, CD40LG, ENTPD1, IL2RG, CD38, FLOT2, SELPLG, CXCR4, HLA-C, SLC38A1, ACVR1, RHOF, SLC12A2, SELL, GGT1, CD226, NCSTN, STOM, SLC1A4, ADAM10, SEMA7A, PTPRCAP, DPP4, TGFBR3, SLC2A1, GPR15, TRAT1, P2RY8, BTN3A1, TRA, ALCAM, MERTK, ITGAL, HAVCR2, ITM2A, CD33, CNNM3, HLA-DRB3, RDX, LRRC8A, MSN, SORL1, TNFRSF1B, FAS, CD37, CCR4, TNFSF9, CD82, SLAMF7, SLC29A1, CLDND1, TGFBR1, SLC7A1, SLC16A7, ULBP2, SLAMF1
Column: ja6c08969_si_007.xlsx-Donor-specific_analysis_Fig_5C-Unnamed_6

Paper: PMC13383733
